Source: Rummagene, which extracts columns of genes from supplementary tables. Genes are given as human symbols even where the study used another organism, and not in the table's order.

Genes (260): GDF10, RET, DLK1, HAPLN2, NCAM2, TENM4, TSPO, HCRT, PHOX2B, PPP1CA, OPCML, JPH3, SRRM3, PLXND1, ZMYM3, ITGB7, CRIP2, SYTL1, SPNS2, C11orf97, FGF8, ACTRT3, ADGRD2, ZNF385D, TRABD, FBLN5, MECOM, MELTF, FMN1, CBLN1, PNPLA3, ELAVL4, SOX14, NT5C1A, CNGA3, SOX1, FLT1, TSPAN4, CBLN2, GADD45G, TOX, PDGFA, PDXK, DHRS3, THSD7B, ZNF578, ZIC3, MICAL1, CRYBA2, THNSL2, SLC5A7, BDH1, RBM24, ARL10, PCDH10, GNG13, ROBO1, SPAG4, STOM, CRABP2, NRG3, B3GNT3, ADCYAP1R1, COL12A1, ARHGEF17, CNKSR2, MAOA, BCAR3, TUBA8, RARA, RBP1, SSPN, SERP2, OPRK1, NPY, PODXL, FGF4, RCCD1, IL7, PITX2, FAM131A, DOCK1, HES3, FBXL16, SLITRK5, CCK, DLG3, FBXO6, KIAA1210, P2RY2, FREM2, ADAMTS10, DNMT3B, ELMO1, SECTM1, CFAP73, SNTG1, PTGFR, ZNF20, SP8, BCORL1, CITED4, GNB2, NTNG2, ARHGAP23, LRFN5, TAC1, CHRNB4, PTPRT, ARPP21, OLFM1, CBX8, KLHL35, IL1RAPL2, NLRP6, NOL4L, TCAF1, VASH2, ITPKB, PSD2, DUSP26, LRAT, CKB, COL26A1, A4GALT, KCTD8, ABCC9, COL2A1, MAMDC2, SLITRK4, ACOT12, MLLT6, LRRC3B, ZNF671, HES6, MARCHF1, EPS8L1, TRIM36, TCF12, MERTK, HS3ST4, CBX4, CILP2, TRIM47, BBS5, KLF1, RGCC, DOK6, NPTX1, PCSK2, ST8SIA4, LRRC38, PLPPR5, PACSIN1, IFITM10, SLC32A1, CSMD1, SCARF2, CLMP, SRRM4, PARVB, ZNF510, TGFBR3L, TP53INP1, CARTPT, ALPL, ZNF331, PDE1C, ROBO2, KCNAB1, FAM163B, HLA-DQB1, NHS, ADCY8, FLRT2, STMN1, TFAP4, MDGA2, SERINC2, HSPB1, ANKRD33B, TMEM163, NRXN2, PITPNM3, GPRC5C, CYP26B1, PCDH17, SLC37A2, TRIM71, ALDH3A1, FKBP11, HLA-B, PHLDA2, FAM131B, TMEM132B, BRSK2, ZNF148, NWD2, SMARCD3, GLIS3, TPD52L1, CRYBG1, LARGE2, TMEM271, DMTN, GJB3, SOX6, SSTR1, TICAM2, ARPC1B, BDNF, MST1R, RPRM, PDZD4, WIF1, GABRE, FBN1, NDNF, HVCN1, GHSR, FGFRL1, TMSB4X, MGA, TTLL3, SALL1, GALNTL6, CLEC14A, TRPM2, ITPKA, ZNF853, GJD2, NR2F6, TM6SF2, BRINP1, TMEM179, NAV1, CDH3, COL9A2, CENPVL3, SCMH1, FAM149A, RAB1B, DMRT1, TMEM74B, SPRN, AR, MEIOC, ALOX15, SYNPO, DNMT3A, FGF11, FGF14, NES, FAM237A, NRK, PTPN5, CDH8, HYAL2, MCF2L, CALN1
Column: LSA-2021-01228_TableS1.xlsx-Union_of_CGIs_with_annotation-Gene_2kb

Paper: PMC8548262
